Paper: PMC11697936
Gene lists read by software from the paper's tables and supplementary files (Rummagene). Names were converted to human gene symbols, whatever the organism studied; row order is not kept.

Column: 12920_2024_2074_MOESM1_ESM.pdf-3-Unnamed_0
Genes (19): ACAN ANGPTL2 BGN CILP2 COL10A1 COL16A1 COL3A1 COL5A1 COL5A2 COL6A1 COMP METTL16 MXRA8 NPTN SLC35B4 SMO SMOC1 SRPX2 THBS2

Column: 12920_2024_2074_MOESM1_ESM.pdf-3-Unnamed_1
Genes (18): AHDC1 BAALC BCL2 CRLF1 DNAJC22 ENHO FOXA3 GALNT10 GFRA2 GPX8 LETMD1 LMF1 LYNX1 NDRG1 NSA2 SHISA4 SOX8 THBS1

Column: 12920_2024_2074_MOESM1_ESM.pdf-3-91_genes_list
Genes (18): ALDH6A1 ASCC1 ASL CCNG2 DAPK2 DCXR ECHS1 FKBP15 GLUL NUP153 PTPN1 RELA SDC4 SETD6 STXBP1 UFM1 ZBTB16 ZSCAN18

Column: 12920_2024_2074_MOESM1_ESM.pdf-3-Unnamed_2
Genes (18): ARPC5 CCNB1IP1 CCNI CDK2AP2 CKAP4 DIO2 FBXO21 IQSEC1 MXI1 NPAS3 RPL24 SERPINH1 SLC22A17 SPON2 SSC5D THBS3 UBA2 ZC3H7A

Column: 12920_2024_2074_MOESM1_ESM.pdf-3-Unnamed_3
Genes (18): ATOH8 BTG2 CDC37L1 CITED2 COL1A1 DRC8 ECI2 ENO2 GPM6B GPX3 LTBP3 MAOA PRDM16 RAB11FIP1 RABGGTB RBP4 UAP1 WSB1
